Paper: PMC6711749
Source: Rummagene, which extracts columns of genes from supplementary tables. Genes are given as human symbols even where the study used another organism, and not in the table's order.

Column: v1.xml-Table_1-Primer
Genes (16): TGFBR2, INHBB, ACTG2, PTGFR, RPL19, PRLR, RPL15, CYP17A1, CYP19A1, FSHR, LOX, CDH12, PTHLH, CCN1, COL1A2, LHCGR

Column: v1.xml-Table_3-Gene_symbol
Genes (34): PTGFR, ADGRB3, CRIP1, OTOS, PDGFRA, CXADR, RGS17, ANKRD50, RASGRP1, DCTPP1, CCBE1, DPYSL3, SLC39A8, CYBB, ELAPOR1, GPR183, ANG, PARM1, CLDN1, PRLR, PIM1, CDH12, VGLL3, OMD, NABP1, LHCGR, PAMR1, STX11, HPSE, PTPRT, TM6SF1, IFITM3, NIPAL3, LOX
